Paper: PMC7065059
Source: Rummagene, which extracts columns of genes from supplementary tables. Genes are given as human symbols even where the study used another organism, and not in the table's order.

Column: ALL-75-456-s001.docx-0-Target_gene
Caption: Click here for additional data file
Genes (6): ACTB, CPA3, FCER1A, HPGDS, KIT, SRGN
